Paper: PMC9578973
Source: Rummagene, which extracts columns of genes from supplementary tables. Genes are given as human symbols even where the study used another organism, and not in the table's order.

Column: main.nxml--Symbol; main.nxml--Criteria
Caption: The results of calculations and the optimal weights of evaluation criteria are shown in **Table 5**  Optimal weight of evaluation criteria for the resilience of health system units based on the BWMC1C2C3C4C5C6C7ξ*ConsistencyIndexConsistencyRatio
Genes (6): C2 C3 C4A C5 C6 C7
